Paper: PMC8655392
Source: Rummagene, which extracts columns of genes from supplementary tables. Genes are given as human symbols even where the study used another organism, and not in the table's order.

Column: mmc15.xlsx-Table_S14-Unnamed_5
Caption: mismatches at each half-site among validated off-targets of ZFN targeted to VEGFA in vivo (**Table S14**)  Table S14. Previous in vivo validated off-targets of three-finger ZFN targeted to VEGFA
Genes (29): AK8, BEND4, CDKL3, CELF4, CHAF1A, CHST11, CNBD1, CTXN3, DERA, EGLN3, ERMP1, EVL, FBLN2, GBF1, HAUS5, KIF3C, MICAL3, MROH7, MTX2, OPN5, PDE9A, PLAAT1, PLXNA4, PTK2B, SARDH, SBF2, SIK3, SLC22A23, SYT9
